Paper: PMC6819732
Source: Rummagene, which extracts columns of genes from supplementary tables. Genes are given as human symbols even where the study used another organism, and not in the table's order.

Column: mSystems.00484-19-st003.xlsx-Table_S3-Unnamed_0
Genes (1723): ABCA13, ABCA6, ABCA9, ABCB1, ABCB4, ABCB6, ABCC3, ABCD2, ABHD12B, ABHD5, ABLIM1, ABRA, ABTB2, ACAA2, ACAD10, ACHE, ACP5, ACRBP, ACSL5, ACSM3, ACSS1, ACVR1B, ADA, ADA2, ADAM23, ADAM28, ADCY10, ADCY6, ADGRE2, ADGRG1, ADGRG3, ADGRG5, ADI1, ADIPOR2, ADO, ADPRM, ADRA2A, AEN, AFAP1L2, AFF3, AGL, AGPAT1, AHNAK, AHNAK2, AIMP2, AK5, AKAP11, AKAP19, AKIRIN2, AKR1B1, AKT1S1, ALAS1, ALDH18A1, ALDH1A2, ALDH3B1, ALDH5A1, ALDH6A1, ALDOA, ALOX12, ALPK1, ALPL, AMMECR1L, ANAPC5, ANKRD18B, ANKRD27, ANKRD33B, ANKRD53, ANKRD55, ANKRD61, ANKRD9, ANKS1A, ANXA2, ANXA3, ANXA6, AOC1, AP3B2, AP3M1, AP3S1, APBA2, APOBEC3B, APOBEC3G, APOL1, APOL2, APOL3, APOL6, APOLD1, APPL1, AQP10, AQP2, AR, ARAP2, ARAP3, ARF4, ARG1, ARG2, ARHGAP17, ARHGAP21, ARHGAP28, ARHGAP6, ARHGEF3, ARHGEF37, ARHGEF9, ARID3A, ARID3B, ARL4C, ARLN, ARMH1, ARMH4, ARRDC2, ARRDC4, ART4, ASAH2, ASAP2, ASAP3, ASGR2, ASIC4, ASPH, ATAD1, ATF4, ATF5, ATG14, ATG4D, ATG9A, ATIC, ATP10A, ATP10D, ATP1B1, ATP2C2, ATP5F1E, ATP8A1, ATP8B4, ATR, AVPR1A, AZI2, AZU1, B3GALT6, B3GNT2, B3GNT8, B4GALT2, B4GALT3, BACH1, BACH2, BAG2, BAIAP3, BAK1, BAMBI, BANK1, BBC3, BBS12, BBS4, BCAS4, BCL11A, BCL6, BCL7A, BCL9L, BEND4, BEND5, BEX1, BICDL1, BIRC2, BLK, BLNK, BMI1, BMP3, BMP6, BMP8B, BMS1, BMX, BNIP3, BPI, BRD2, BRD8, BST2, BTBD19, BTF3, BTLA, BTN2A2, BTN3A1, BTN3A2, BTN3A3, BUD31, C11orf71, C12orf42, C12orf76, C19orf44, C19orf53, C1QB, C1orf116, C21orf58, CALD1, CALR, CAMK2D, CANT1, CAPN12, CARD11, CARD6, CARM1, CARNS1, CASP10, CASP7, CASP8AP2, CBFA2T2, CCDC102A, CCDC124, CCDC141, CCDC191, CCDC50, CCDC6, CCDC68, CCL28, CCNB1IP1, CCND3, CCNDBP1, CCNJL, CCR5, CCR9, CCS, CCSER2, CD109, CD160, CD177, CD180, CD19, CD1C, CD2, CD200, CD22, CD247, CD27, CD28, CD38, CD3D, CD3E, CD3G, CD4, CD40, CD40LG, CD5, CD55, CD6, CD63, CD72, CD74, CD79A, CD79B, CD82, CD83, CD8A, CD8B, CD96, CDC25B, CDC42EP4, CDCA7L, CDK14, CDK16, CDKN1B, CEACAM1, CEACAM4, CEACAM6, CEBPD, CEBPE, CEP120, CERKL, CFAP210, CFAP70, CFAP77, CFL2, CHCHD10, CHI3L2, CHIC2, CHID1, CHML, CHMP7, CHPT1, CIAO1, CIITA, CILP, CISH, CITED2, CKB, CKS2, CLCF1, CLDN15, CLEC1B, CLEC2B, CLEC2D, CLIC1, CLIC4, CLIP4, CLK4, CLPX, CLSTN2, CLTCL1, CLU, CMIP, CMTM2, CMTM5, CMYA5, CNDP2, CNKSR3, CNR2, CNRIP1, CNST, COL18A1, COL19A1, COL1A1, COL24A1, COL27A1, COL6A3, COMMD6, CORO2B, COX7B, COXFA4, CPEB2, CPEB4, CPNE5, CPOX, CPQ, CR2, CRACD, CREB3L1, CREB5, CREBRF, CRELD2, CRIP1, CRISPLD2, CRTAM, CRTC2, CRTC3, CRYBG3, CSF2RA, CSF3R, CSGALNACT2, CSNK1A1L, CST7, CTBP2, CTC1, CTDNEP1, CTIF, CTNS, CTSA, CTSG, CTSL, CTSO, CTTN, CUL9, CWC25, CX3CR1, CXCL3, CXCL8, CYB561A3, CYSTM1, CYTH1, DAAM1, DAAM2, DAB2, DAD1, DBN1, DCAF8, DCLRE1B, DCTN2, DDB1, DDX18, DDX20, DDX24, DDX5, DDX60, DEDD2, DEFA3, DEFA4, DEGS1, DENND11, DENND2C, DENND3, DENND5B, DEPP1, DEPTOR, DFFA, DGKG, DHRS13, DHX32, DHX35, DIPK1A, DIPK1B, DIPK2A, DLK1, DMWD, DNAH3, DNAJB1, DNAJB4, DNAJB6, DNAJB9, DNAJC10, DNASE2, DNM3, DOCK10, DOCK9, DOK3, DONSON, DPP7, DPY19L1, DRAM1, DRC7, DSC2, DSN1, DTHD1, DTX1, DTX4, DUSP2, DUSP6, DYNLRB1, DYNLT3, DYRK1B, DYRK2, DYRK3, DYSF, E2F1, E2F3, E2F5, EBF1, ECSIT, EDIL3, EEIG1, EFNB2, EFR3A, EGF, EGFL7, EGLN3, EHD1, EIF1, EIF2AK3, EIF3B, EIF3F, EIF5, ELAC2, ELANE, ELF3, ELL2, EMILIN1, EML4, ENKUR, ENSA, EOGT, EOMES, EPHB6, EPM2A, EPOR, EPRS1, EPX, ERAL1, ERAP1, ERAP2, ERBB2, ERCC4, ERF, ERMAP, ERVK3-1, ESAM, ESYT1, ETF1, ETS1, ETS2, EVL, EVPL, EXOSC8, F12, F2R, F2RL3, FADS2, FAH, FAM110B, FAM111A, FAM111B, FAM120C, FAM169A, FAM177A1, FAM20A, FAM220A, FAM222B, FAM3C, FAM53C, FAM89A, FAM89B, FANCF, FAS, FASLG, FAT4, FAXDC2, FBN2, FBXO21, FBXO30, FBXO32, FBXO41, FBXO44, FCER2, FCMR, FCRL1, FCRL2, FCRL3, FCRL5, FCRL6, FCRLA, FGFBP2, FGGY, FHDC1, FHL3, FILIP1L, FITM1, FKBP4, FKBP5, FKBPL, FKTN, FLVCR2, FMNL3, FMO4, FN3KRP, FNBP1L, FOLR3, FOSL1, FOXJ2, FOXO1, FOXO6, FRMD4B, FRMD8, FSAF1, FSTL3, FTH1, FTL, FUOM, FUZ, FZR1, GABARAP, GABARAPL1, GABBR1, GABRE, GADD45A, GADD45G, GADD45GIP1, GALNT14, GALNT6, GANC, GAPDH, GARS1, GAS2L1, GATA2, GATA3, GBA1, GBP1, GBP3, GBP4, GBP5, GCH1, GCNA, GCNT1, GCSAM, GCSAML, GDF15, GET4, GFI1B, GGA2, GJA4, GKAP1, GLA, GLOD4, GLUD1, GMNN, GMPPB, GNA12, GNB2, GNG5, GNLY, GNPDA2, GOLM1, GOPC, GP1BA, GP5, GP6, GP9, GPANK1, GPATCH4, GPNMB, GPR137, GPR141, GPR174, GPR18, GPR183, GPR65, GPS2, GPX7, GRB10, GRHL1, GRIN2C, GRSF1, GRWD1, GSAP, GSN, GSTO1, GTF2B, GTF3C6, GTPBP2, GUCD1, GULP1, GZMB, GZMH, GZMK, H1-2, H2AC25, H2AC6, H2AJ, H2AX, H2BC11, H2BC3, H2BC4, H2BC5, H3C10, H4C8, H4C9, HBB, HBP1, HBQ1, HBZ, HCN2, HDAC5, HDAC9, HDGFL3, HEATR1, HERC6, HEXIM1, HFE, HIF3A, HIP1R, HIVEP2, HIVEP3, HK3, HLA-DMA, HLA-DMB, HLA-DOA, HLA-DOB, HLA-DPA1, HLA-DPB1, HLA-DQA1, HLA-DQA2, HLA-DQB1, HLA-DRA, HLA-DRB1, HLA-DRB5, HLA-F, HMGA1, HMGB3, HMGN3, HMGN4, HMGXB3, HMOX1, HNRNPLL, HOMER2, HP, HPS5, HPSE, HRH2, HSBP1L1, HSPA13, HSPA1A, HSPA1B, HSPA2, HSPA6, ICAM5, ICOS, ID2, IDI1, IFFO2, IFI27, IFI27L2, IFI44, IFI44L, IFI6, IFIH1, IFIT1B, IFIT2, IFIT3, IFIT5, IFNLR1, IFRD1, IGF1R, IGF2, IGF2BP1, IGFBP4, IGLL5, IKZF3, IL1R1, IL1R2, IL24, IL2RB, IL6ST, IMP3, IMPA2, INAFM2, ING2, INHBB, INKA1, INTU, IP6K1, IRAK3, IRF2BPL, IRF4, IRF8, IRS2, ISG20, ITFG2, ITGA1, ITGA2B, ITGA4, ITGA9, ITGB3, ITGB4, ITGB5, ITGB7, ITM2A, ITM2C, ITPKC, ITPR3, JADE2, JCHAIN, JDP2, JMJD6, JUN, JUP, KALRN, KANK2, KANSL1L, KATNA1, KAZN, KBTBD12, KBTBD2, KCNG2, KCNH7, KCNH8, KCNK5, KCNK6, KCNMA1, KCNT2, KDELR1, KDM2B, KDM3A, KDM3B, KDM6A, KDM6B, KDR, KEL, KGD4, KHDRBS2, KIAA1614, KIAA1671, KIAA2013, KIF1B, KIF3C, KIF5A, KIFAP3, KIFC3, KIR3DL1, KIRREL3, KLC3, KLF1, KLF12, KLF16, KLF4, KLF8, KLHDC8B, KLHL11, KLHL14, KLHL21, KLHL24, KLK1, KLRB1, KLRC1, KLRC4, KLRD1, KLRF1, KLRG1, KLRK1, KMO, KNOP1, KPNA2, KREMEN1, KRT1, KSR2, KXD1, LAMA5, LAMP5, LANCL1, LAPTM4B, LARGE2, LARP1, LARS1, LAX1, LDHB, LGALS2, LGALS3, LGALSL, LIG4, LILRA6, LILRB3, LILRB5, LIMD1, LIN28B, LINS1, LIPH, LIPT1, LMNA, LMOD1, LMTK1, LOC124900286, LOC124903372, LOC728743, LPXN, LRCH1, LRG1, LRP12, LRRC27, LRRC32, LRRC8D, LRRFIP2, LSM1, LSM10, LSMEM1, LTBP1, LY6E, LY86, LY9, LYL1, LYPD8, MACIR, MACO1, MACROD2, MAFF, MAFG, MAGEA11, MAGED1, MAGEH1, MAK, MALT1, MANSC1, MAP1A, MAP4K1, MAPK14, MAPK6, MAPRE3, MARCHF1, MAST1, MBD6, MBNL2, MBOAT7, MBP, MCAM, MCCC2, MCEMP1, MCPH1, MCTP1, MCTP2, MCU, MCUB, MDFIC, MDGA1, MEA1, MEAF6, MED12L, MEF2C, MEIS1, MEPCE, METTL22, MEX3B, MEX3C, MFAP3L, MFHAS1, MFSD8, MGAM, MGAM2, MGAT4B, MGLL, MICU1, MIEN1, MINDY1, MINDY4, MIPOL1, MISP3, MITF, MKNK1, MLC1, MLF1, MLLT3, MMP14, MMP25, MMP9, MMRN1, MNT, MOB3B, MOB3C, MOB4, MOCS2, MOK, MORC2, MOSPD3, MPEG1, MPIG6B, MPL, MPO, MPRIP, MPST, MPZL1, MROH6, MRPL14, MRPL22, MRPS26, MRPS30, MS4A1, MS4A7, MSRB1, MST1, MTARC1, MTERF3, MTMR1, MTMR3, MTSS2, MTX3, MUC1, MUC4, MUC5AC, MX1, MXD1, MXRA7, MYCT1, MYH14, MYL11, MYL9, MYLIP, MYLK3, MYO10, MYO1E, MYOF, MZB1, N4BP2L1, NACA, NAGPA, NAIP, NANP, NAPG, NATD1, NCAM1, NCF4, NCKAP1, NCR1, NDEL1, NDUFA1, NDUFA3, NDUFAB1, NDUFB1, NDUFV2, NECAB3, NEIL1, NEIL2, NELL2, NET1, NETO2, NEXN, NFAT5, NFE2, NFIA, NFKBIB, NIBAN1, NIBAN3, NID1, NIPAL3, NKRF, NLRC3, NLRC4, NLRP2, NME8, NMUR1, NOP10, NPIPB2, NQO2, NR3C1, NR6A1, NRARP, NRBP1, NSL1, NSMCE3, NSUN7, NT5C2, NT5C3A, NT5DC2, NT5E, NTHL1, NUDCD3, NUDT4, NUMBL, NUP153, NUP210, NXF3, OAS1, OAS2, OAS3, OBSL1, ODC1, OLAH, OLFM4, OLIG1, OPLAH, OPN3, ORAI3, OSBPL10, OSBPL6, OSCAR, OSER1, OSGIN1, OSR2, P2RX1, P2RX5, P2RY1, P2RY10, P2RY8, PADI2, PADI4, PAFAH1B2, PAFAH2, PANX2, PAQR7, PAQR9, PARD3, PARD6B, PARM1, PARP1, PARP12, PARP14, PARP15, PASK, PAX5, PBX1, PBX2, PCBP1, PCBP2, PCDH9, PCSK6, PCTP, PCYT1B, PDE1B, PDE4B, PDE4DIP, PDE7B, PDGFA, PDK1, PDLIM7, PDZD8, PDZK1IP1, PEAR1, PEBP1, PEG10, PELI2, PER1, PET100, PF4, PF4V1, PGD, PGM3, PGM5, PGS1, PHACTR1, PHC2, PHETA1, PHF11, PHF13, PHF21A, PHF23, PHLPP2, PHTF1, PIK3C2B, PIK3CA, PITHD1, PKHD1L1, PLAAT4, PLAC8, PLB1, PLCB4, PLCH2, PLCXD2, PLD1, PLD4, PLEK2, PLEKHA1, PLEKHA2, PLEKHA4, PLEKHF1, PLEKHG1, PLIN5, PLOD2, PLPP5, PLRG1, PLS1, PLXNA4, PLXNB3, PMEPA1, PNKD, PNMA1, PNMT, PNO1, PNOC, PNPLA2, PNPLA7, PNRC1, POF1B, POLR1D, POLR2M, POLR3D, POU2AF1, PPA1, PPARG, PPARGC1A, PPFIBP2, PPM1D, PPM1K, PPM1N, PPP1R15A, PPP1R16B, PPP1R2, PPP1R3B, PPP1R9B, PPP3CC, PQBP1, PRAM1, PRCC, PRDM5, PRDX1, PRF1, PRKACB, PRKCE, PRKCH, PRKN, PRKX, PROSER2, PRPF19, PRPF6, PRR14, PRRC1, PRRT3, PRSS57, PRTN3, PRUNE2, PSMB9, PSMD12, PSME1, PSME2, PSTPIP2, PTCRA, PTGER4, PTGIR, PTGS1, PTP4A3, PTPA, PTPDC1, PTPN12, PTPRH, PTPRK, PTPRN, PWP1, PYGL, PYHIN1, QKI, QRSL1, QTRT2, RAB13, RAB30, RAB32, RAB9A, RABL3, RAD21, RALGPS2, RANBP10, RAPGEF2, RASGRF2, RASGRP1, RASGRP4, RASL11A, RB1CC1, RBAK, RBBP9, RBM45, RBPMS2, RCAN3, RCOR1, RELN, REM2, REPS2, RETN, REXO1, REXO2, REXO5, RFX3, RFX5, RFXANK, RGL4, RGS16, RGS6, RHOH, RHPN2, RIC3, RILPL2, RIOK2, RIPOR3, RIT1, RMI1, RNASE2, RNASE3, RNASEK, RNF103, RNF103-CHMP3, RNF145, RNF182, RNF24, RNF5, RNLS, RNMT, ROR2, RORA, RPAIN, RPAP1, RPIA, RPL10A, RPL21, RPL22L1, RPL24, RPL35A, RPL38, RPL39, RPL41, RPL7, RPLP1, RPLP2, RPS18, RPS25, RRAS2, RSAD1, RSAD2, RUBCNL, RUNDC3A, RUNX1T1, RUNX3, RUVBL1, RYBP, RYR3, S100A10, S100A12, S100A4, S100A8, S100A9, S100P, S100Z, S1PR1, S1PR5, SAFB, SAMD14, SAMD3, SAMD9, SAMD9L, SAP18, SBK1, SCAMP3, SCARB1, SCARB2, SCN3A, SCYL1, SDAD1, SDC4, SDE2, SDK1, SEC14L5, SEL1L3, SELP, SEMA6A, SEMA7A, SEPTIN6, SERPINE1, SERPINF1, SERPINF2, SERPINI1, SERTAD1, SERTAD2, SERTAD3, SETBP1, SETD7, SEZ6L, SFRP2, SFT2D2, SGMS1, SH2D1A, SH2D1B, SH3BGR, SH3GL1, SH3GLB2, SH3PXD2B, SH3TC2, SHANK1, SHISAL2A, SHOC1, SIGLEC14, SIPA1L3, SIRPA, SIRPB2, SKAP1, SKIC2, SKIC3, SLAMF6, SLAMF7, SLC10A3, SLC11A1, SLC12A5, SLC16A3, SLC16A7, SLC17A9, SLC18B1, SLC1A3, SLC20A1, SLC22A1, SLC22A17, SLC24A3, SLC25A12, SLC25A51, SLC26A6, SLC2A1, SLC2A3, SLC2A4, SLC30A1, SLC31A2, SLC35B3, SLC35F2, SLC38A1, SLC38A2, SLC39A7, SLC40A1, SLC5A9, SLC66A2, SLC6A9, SLC71A1, SLC7A11, SLC8A1, SLC8A3, SLC9A1, SLC9A7, SLC9D1, SLCO4C1, SLFN5, SLPI, SLU7, SMAD3, SMARCAD1, SMARCB1, SMARCD3, SMIM1, SMIM14, SMIM24, SMOX, SMTN, SMYD2, SNAPC2, SNAPC5, SNED1, SNTA1, SNX29, SOCS2, SOCS5, SOD3, SORBS1, SORBS3, SP140, SP140L, SP6, SPAG17, SPART, SPATA6, SPHK1, SPIB, SPIN1, SPIN3, SPOCD1, SPOCK2, SPON2, SPPL3, SPRING1, SPRY1, SPTAN1, SPTBN4, SPX, SQOR, SRC, SREBF1, SRPRB, SRSF7, SSRP1, SSX2IP, ST6GALNAC3, ST8SIA1, STAB1, STAP1, STARD8, STARD9, STAT1, STAT2, STAT4, STEAP4, STIMATE-MUSTN1, STK17A, STK32B, STK40, STON2, STOX2, STRIP2, STRN4, STX18, STX1A, STX4, STX5, STXBP2, SUGT1, SUN1, SUSD1, SWAP70, SYF2, SYNPO, SYTL4, SZRD1, TAFA2, TAGAP, TAGLN, TAP1, TAP2, TARBP1, TARS1, TBC1D15, TBC1D22B, TBC1D4, TBC1D9, TBPL1, TBX21, TBXA2R, TBXAS1, TC2N, TCAF2, TCEANC, TCF3, TCF4, TCF7L2, TCHH, TCL1A, TCOF1, TDRD9, TEC, TECPR2, TENT5B, TES, TFPT, TG, TGFB1I1, TGFBI, TGFBR3, TGIF1, THBD, THBS1, THEM5, THYN1, TIAM2, TIGD1, TIGD3, TIMP1, TIMP3, TLE1, TLE5, TLR10, TLR7, TMBIM1, TMC4, TMC5, TMCC2, TMEM102, TMEM106B, TMEM109, TMEM115, TMEM135, TMEM156, TMEM158, TMEM165, TMEM167B, TMEM204, TMEM217, TMEM229B, TMEM236, TMEM243, TMEM268, TMEM272, TMEM40, TMEM44, TMEM45A, TMEM45B, TMEM91, TMEM92, TMUB1, TMUB2, TMX3, TNFAIP1, TNFRSF10A, TNFRSF13B, TNFRSF13C, TNFRSF18, TNFRSF19, TNNT1, TNS3, TOMM70, TOPORS, TOR1AIP2, TP53I3, TP53INP2, TPD52, TPGS1, TPM2, TPPP3, TPRN, TPST2, TPX2, TRABD2A, TRAF1, TRAF4, TRAF5, TRAK1, TRANK1, TRAPPC6B, TRAT1, TREML1, TRIB2, TRIM22, TRIM32, TRIM38, TRIM40, TRIM44, TRIQK, TRMT10B, TRPC6, TRPM4, TRPV2, TSC1, TSC22D1, TSC22D2, TSC22D3, TSC22D4, TSHZ1, TSPAN16, TSPAN9, TTC12, TTC14, TTC24, TTC39C, TTC7B, TTLL7, TTN, TUBA4A, TUBB4B, TUBGCP6, TUFT1, TULP2, TXNDC15, TXNRD1, TYW3, UBA6, UBA7, UBALD1, UBALD2, UBAP1, UBE2A, UBE2E3, UBE2M, UBE2O, UBE2S, UBLCP1, UBXN10, UFC1, UFL1, UFM1, UGCG, ULK1, UNC5A, UQCR10, UQCRH, UQCRHL, URB2, USP11, USP28, UTP25, UTRN, UVRAG, VARS1, VARS2, VAV2, VCF2, VNN1, VNN2, VPREB3, VPS13C, VSIG4, VWF, WBP11, WDFY3, WDFY4, WDR11, WDR48, WFDC1, WIPF2, WNT11, WTAP, XAF1, XCL2, XPNPEP1, YES1, YIF1B, YPEL4, YPEL5, YTHDC1, YWHAE, YWHAH, YY1, ZBED11, ZBED6, ZBP1, ZBTB1, ZBTB16, ZBTB21, ZBTB24, ZBTB25, ZBTB33, ZBTB34, ZBTB38, ZBTB39, ZBTB4, ZBTB43, ZBTB5, ZC2HC1A, ZC3H12D, ZC3HAV1L, ZCCHC18, ZDHHC19, ZDHHC21, ZDHHC23, ZFAND2A, ZFAND2B, ZFAND3, ZFAND5, ZFPM1, ZFTA, ZHX2, ZKSCAN3, ZMAT1, ZNF107, ZNF12, ZNF138, ZNF146, ZNF154, ZNF165, ZNF17, ZNF175, ZNF185, ZNF221, ZNF235, ZNF25, ZNF260, ZNF263, ZNF264, ZNF266, ZNF275, ZNF28, ZNF285, ZNF318, ZNF385B, ZNF395, ZNF41, ZNF441, ZNF468, ZNF480, ZNF512, ZNF521, ZNF527, ZNF550, ZNF551, ZNF570, ZNF580, ZNF607, ZNF611, ZNF628, ZNF671, ZNF675, ZNF699, ZNF70, ZNF706, ZNF71, ZNF717, ZNF721, ZNF737, ZNF74, ZNF746, ZNF765, ZNF768, ZNF777, ZNF778, ZNF787, ZNF808, ZNF83, ZNF831, ZNF84, ZNF841, ZNF845, ZNF860, ZNF92, ZNG1A, ZNG1B, ZNRD2, ZNRF1, ZRANB2, ZXDB, ZYX

Column: mSystems.00484-19-st003.xlsx-Table_S3-Unnamed_6
Genes (1717): ABCA13, ABCA6, ABCA9, ABCB1, ABCB4, ABCB6, ABCC3, ABCD2, ABHD12B, ABHD5, ABLIM1, ABRA, ABTB2, ACAA2, ACAD10, ACHE, ACP5, ACRBP, ACSL5, ACSM3, ACSS1, ACVR1B, ADA, ADA2, ADAM23, ADAM28, ADCY10, ADCY6, ADGRE2, ADGRG1, ADGRG3, ADGRG5, ADI1, ADIPOR2, ADO, ADPRM, ADRA2A, AEN, AFAP1L2, AFF3, AGL, AGPAT1, AHNAK, AHNAK2, AIMP2, AK5, AKAP11, AKAP19, AKIRIN2, AKR1B1, AKT1S1, ALAS1, ALDH18A1, ALDH1A2, ALDH3B1, ALDH5A1, ALDH6A1, ALDOA, ALOX12, ALPK1, ALPL, AMMECR1L, ANAPC5, ANKRD18B, ANKRD27, ANKRD33B, ANKRD53, ANKRD55, ANKRD61, ANKRD9, ANKS1A, ANXA2, ANXA3, ANXA6, AOC1, AP3B2, AP3M1, AP3S1, APBA2, APOBEC3B, APOBEC3G, APOL1, APOL2, APOL3, APOL6, APOLD1, APPL1, AQP10, AQP2, AR, ARAP2, ARAP3, ARF4, ARG1, ARG2, ARHGAP17, ARHGAP21, ARHGAP28, ARHGAP6, ARHGEF3, ARHGEF37, ARHGEF9, ARID3A, ARID3B, ARL4C, ARLN, ARMH1, ARMH4, ARRDC2, ARRDC4, ART4, ASAH2, ASAP2, ASAP3, ASGR2, ASIC4, ASPH, ATAD1, ATF4, ATF5, ATG14, ATG4D, ATG9A, ATIC, ATP10A, ATP10D, ATP1B1, ATP2C2, ATP5F1E, ATP8A1, ATP8B4, ATR, AVPR1A, AZI2, AZU1, B3GALT6, B3GNT2, B3GNT8, B4GALT2, B4GALT3, BACH1, BACH2, BAG2, BAIAP3, BAK1, BAMBI, BANK1, BBC3, BBS12, BBS4, BCAS4, BCL11A, BCL6, BCL7A, BCL9L, BEND4, BEND5, BEX1, BICDL1, BIRC2, BLK, BLNK, BMI1, BMP3, BMP6, BMP8B, BMS1, BMX, BNIP3, BPI, BRD2, BRD8, BST2, BTBD19, BTF3, BTLA, BTN2A2, BTN3A1, BTN3A2, BTN3A3, BUD31, C11orf71, C12orf42, C12orf76, C19orf44, C19orf53, C1QB, C1orf116, C21orf58, CALD1, CALR, CAMK2D, CANT1, CAPN12, CARD11, CARD6, CARM1, CARNS1, CASP10, CASP7, CASP8AP2, CBFA2T2, CCDC102A, CCDC124, CCDC141, CCDC191, CCDC50, CCDC6, CCDC68, CCL28, CCNB1IP1, CCND3, CCNDBP1, CCNJL, CCR5, CCR9, CCS, CCSER2, CD109, CD160, CD177, CD180, CD19, CD1C, CD2, CD200, CD22, CD247, CD27, CD28, CD38, CD3D, CD3E, CD3G, CD4, CD40, CD40LG, CD5, CD55, CD6, CD63, CD72, CD74, CD79A, CD79B, CD82, CD83, CD8A, CD8B, CD96, CDC25B, CDC42EP4, CDCA7L, CDK14, CDK16, CDKN1B, CEACAM1, CEACAM4, CEACAM6, CEBPD, CEBPE, CEP120, CERKL, CFAP210, CFAP70, CFAP77, CFL2, CHCHD10, CHI3L2, CHIC2, CHID1, CHML, CHMP7, CHPT1, CIAO1, CIITA, CILP, CISH, CITED2, CKB, CKS2, CLCF1, CLDN15, CLEC1B, CLEC2B, CLEC2D, CLIC1, CLIC4, CLIP4, CLK4, CLPX, CLSTN2, CLTCL1, CLU, CMIP, CMTM2, CMTM5, CMYA5, CNDP2, CNKSR3, CNR2, CNRIP1, CNST, COL18A1, COL19A1, COL1A1, COL24A1, COL27A1, COL6A3, COMMD6, CORO2B, COX7B, COXFA4, CPEB2, CPEB4, CPNE5, CPOX, CPQ, CR2, CRACD, CREB3L1, CREB5, CREBRF, CRELD2, CRIP1, CRISPLD2, CRTAM, CRTC2, CRTC3, CRYBG3, CSF2RA, CSF3R, CSGALNACT2, CSNK1A1L, CST7, CTBP2, CTC1, CTDNEP1, CTIF, CTNS, CTSA, CTSG, CTSL, CTSO, CTTN, CUL9, CWC25, CX3CR1, CXCL3, CXCL8, CYB561A3, CYSTM1, CYTH1, DAAM1, DAAM2, DAB2, DAD1, DBN1, DCAF8, DCLRE1B, DCTN2, DDB1, DDX18, DDX20, DDX24, DDX5, DDX60, DEDD2, DEFA3, DEFA4, DEGS1, DENND11, DENND2C, DENND3, DENND5B, DEPP1, DEPTOR, DFFA, DGKG, DHRS13, DHX32, DHX35, DIPK1A, DIPK1B, DIPK2A, DLK1, DMWD, DNAH3, DNAJB1, DNAJB4, DNAJB6, DNAJB9, DNAJC10, DNASE2, DNM3, DOCK10, DOCK9, DOK3, DONSON, DPP7, DPY19L1, DRAM1, DRC7, DSC2, DSN1, DTHD1, DTX1, DTX4, DUSP2, DUSP6, DYNLRB1, DYNLT3, DYRK1B, DYRK2, DYRK3, DYSF, E2F1, E2F3, E2F5, EBF1, ECSIT, EDIL3, EEIG1, EFNB2, EFR3A, EGF, EGFL7, EGLN3, EHD1, EIF1, EIF2AK3, EIF3B, EIF3F, EIF5, ELAC2, ELANE, ELF3, ELL2, EMILIN1, EML4, ENKUR, ENSA, EOGT, EOMES, EPHB6, EPM2A, EPOR, EPRS1, EPX, ERAL1, ERAP1, ERAP2, ERBB2, ERCC4, ERF, ERMAP, ERVK3-1, ESAM, ESYT1, ETF1, ETS1, ETS2, EVL, EVPL, EXOSC8, F12, F2R, F2RL3, FADS2, FAH, FAM110B, FAM111A, FAM111B, FAM120C, FAM169A, FAM177A1, FAM20A, FAM220A, FAM222B, FAM3C, FAM53C, FAM89A, FAM89B, FANCF, FAS, FASLG, FAT4, FAXDC2, FBN2, FBXO21, FBXO30, FBXO32, FBXO41, FBXO44, FCER2, FCMR, FCRL1, FCRL2, FCRL3, FCRL5, FCRL6, FCRLA, FGFBP2, FGGY, FHDC1, FHL3, FILIP1L, FITM1, FKBP4, FKBP5, FKBPL, FKTN, FLVCR2, FMNL3, FMO4, FN3KRP, FNBP1L, FOLR3, FOSL1, FOXJ2, FOXO1, FOXO6, FRMD4B, FRMD8, FSAF1, FSTL3, FTH1, FTL, FUOM, FUZ, FZR1, GABARAP, GABARAPL1, GABBR1, GABRE, GADD45A, GADD45G, GADD45GIP1, GALNT14, GALNT6, GANC, GAPDH, GAS2L1, GATA2, GATA3, GBA1, GBP1, GBP3, GBP4, GBP5, GCH1, GCNA, GCNT1, GCSAM, GCSAML, GDF15, GET4, GFI1B, GGA2, GJA4, GKAP1, GLA, GLOD4, GLUD1, GMNN, GMPPB, GNA12, GNB2, GNG5, GNLY, GNPDA2, GOLM1, GOPC, GP1BA, GP5, GP6, GP9, GPANK1, GPATCH4, GPNMB, GPR137, GPR141, GPR174, GPR18, GPR183, GPR65, GPS2, GPX7, GRB10, GRHL1, GRIN2C, GRSF1, GRWD1, GSAP, GSN, GSTO1, GTF2B, GTF3C6, GTPBP2, GUCD1, GULP1, GZMB, GZMH, GZMK, H1-2, H2AC25, H2AC6, H2AJ, H2AX, H2BC11, H2BC3, H2BC5, H3C10, H4C8, H4C9, HBB, HBP1, HBQ1, HBZ, HCN2, HDAC5, HDAC9, HDGFL3, HEATR1, HERC6, HEXIM1, HFE, HIF3A, HIP1R, HIVEP2, HIVEP3, HK3, HLA-DMA, HLA-DMB, HLA-DOA, HLA-DOB, HLA-DPA1, HLA-DPB1, HLA-DQA1, HLA-DQA2, HLA-DQB1, HLA-DRA, HLA-DRB1, HLA-DRB5, HLA-F, HMGA1, HMGB3, HMGN3, HMGN4, HMGXB3, HMOX1, HNRNPLL, HOMER2, HP, HPS5, HPSE, HRH2, HSBP1L1, HSPA13, HSPA1A, HSPA1B, HSPA2, HSPA6, ICAM5, ICOS, ID2, IDI1, IFFO2, IFI27, IFI27L2, IFI44, IFI44L, IFI6, IFIH1, IFIT1B, IFIT2, IFIT3, IFIT5, IFNLR1, IFRD1, IGF1R, IGF2, IGF2BP1, IGFBP4, IGL, IGLL5, IKZF3, IL1R1, IL1R2, IL24, IL2RB, IL6ST, IMP3, IMPA2, INAFM2, ING2, INHBB, INKA1, INTU, IP6K1, IRAK3, IRF2BPL, IRF4, IRF8, IRS2, ISG20, ITFG2, ITGA1, ITGA2B, ITGA4, ITGA9, ITGB3, ITGB4, ITGB5, ITGB7, ITM2A, ITM2C, ITPKC, ITPR3, JADE2, JCHAIN, JDP2, JMJD6, JUN, JUP, KALRN, KANK2, KANSL1L, KATNA1, KAZN, KBTBD12, KBTBD2, KCNG2, KCNH7, KCNH8, KCNK5, KCNK6, KCNMA1, KCNT2, KDELR1, KDM2B, KDM3A, KDM3B, KDM6A, KDM6B, KDR, KEL, KGD4, KHDRBS2, KIAA1614, KIAA1671, KIAA2013, KIF1B, KIF3C, KIF5A, KIFAP3, KIFC3, KIR3DL1, KIRREL3, KLC3, KLF1, KLF12, KLF16, KLF4, KLF8, KLHDC8B, KLHL11, KLHL14, KLHL21, KLHL24, KLK1, KLRB1, KLRC1, KLRC4, KLRD1, KLRF1, KLRG1, KLRK1, KMO, KNOP1, KPNA2, KREMEN1, KRT1, KSR2, KXD1, LAMA5, LAMP5, LANCL1, LAPTM4B, LARGE2, LARP1, LARS1, LAX1, LDHB, LGALS2, LGALS3, LGALSL, LIG4, LILRA6, LILRB3, LILRB5, LIMD1, LIN28B, LINS1, LIPH, LIPT1, LMNA, LMOD1, LMTK1, LOC102724971, LPXN, LRCH1, LRG1, LRP12, LRRC27, LRRC32, LRRC8D, LRRFIP2, LSM1, LSM10, LSMEM1, LTBP1, LY6E, LY86, LY9, LYL1, LYPD8, MACIR, MACO1, MACROD2, MAFF, MAFG, MAGEA11, MAGED1, MAGEH1, MAK, MALT1, MANSC1, MAP1A, MAP4K1, MAPK14, MAPK6, MAPRE3, MARCHF1, MAST1, MBD6, MBNL2, MBOAT7, MBP, MCCC2, MCEMP1, MCPH1, MCTP1, MCTP2, MCU, MCUB, MDFIC, MDGA1, MEA1, MEAF6, MED12L, MEF2C, MEIS1, MEPCE, METTL22, MEX3B, MEX3C, MFAP3L, MFHAS1, MFSD8, MGAM, MGAM2, MGAT4B, MGLL, MICU1, MIEN1, MINDY1, MINDY4, MIPOL1, MISP3, MITF, MKNK1, MLC1, MLF1, MLLT3, MMP14, MMP25, MMP9, MMRN1, MNT, MOB3B, MOB3C, MOB4, MOCS2, MOK, MORC2, MOSPD3, MPEG1, MPIG6B, MPL, MPO, MPRIP, MPST, MPZL1, MROH6, MRPL14, MRPL22, MRPS26, MRPS30, MS4A1, MS4A7, MSRB1, MST1, MTARC1, MTERF3, MTMR1, MTMR3, MTSS2, MTX3, MUC1, MUC4, MUC5AC, MX1, MXD1, MXRA7, MYCT1, MYH14, MYL11, MYL9, MYLIP, MYLK3, MYO10, MYO1E, MYOF, MZB1, N4BP2L1, NACA, NAGPA, NAIP, NANP, NAPG, NATD1, NCAM1, NCF4, NCKAP1, NCOR2, NCR1, NDEL1, NDUFA1, NDUFA3, NDUFAB1, NDUFB1, NDUFV2, NECAB3, NEIL1, NEIL2, NELL2, NET1, NETO2, NEXN, NFAT5, NFE2, NFIA, NFKBIB, NIBAN1, NIBAN3, NID1, NIPAL3, NKRF, NLRC3, NLRC4, NLRP2, NME8, NMUR1, NOP10, NPIPB2, NQO2, NR3C1, NR6A1, NRARP, NRBP1, NSL1, NSMCE3, NSUN7, NT5C2, NT5C3A, NT5DC2, NT5E, NTHL1, NUDCD3, NUDT4, NUMBL, NUP153, NUP210, NXF3, OAS1, OAS2, OAS3, OBSL1, ODC1, OLAH, OLFM4, OLIG1, OPLAH, OPN3, ORAI3, OSBPL10, OSBPL6, OSCAR, OSER1, OSGIN1, OSR2, P2RX1, P2RX5, P2RY1, P2RY10, P2RY8, PADI2, PADI4, PAFAH1B2, PAFAH2, PANX2, PAQR7, PAQR9, PARD3, PARD6B, PARM1, PARP1, PARP12, PARP14, PARP15, PASK, PAX5, PBX1, PBX2, PCBP1, PCBP2, PCDH9, PCSK6, PCTP, PCYT1B, PDE1B, PDE4B, PDE4DIP, PDE7B, PDGFA, PDK1, PDLIM7, PDZD8, PDZK1IP1, PEAR1, PEBP1, PEG10, PELI2, PET100, PF4, PF4V1, PGD, PGM3, PGM5, PGS1, PHACTR1, PHC2, PHETA1, PHF11, PHF13, PHF21A, PHF23, PHLPP2, PHTF1, PIK3C2B, PIK3CA, PITHD1, PKHD1L1, PLAAT4, PLAC8, PLB1, PLCB4, PLCH2, PLCXD2, PLD1, PLD4, PLEK2, PLEKHA1, PLEKHA2, PLEKHA4, PLEKHF1, PLEKHG1, PLIN5, PLOD2, PLPP5, PLRG1, PLS1, PLXNA4, PLXNB3, PMEPA1, PNKD, PNMA1, PNMT, PNO1, PNOC, PNPLA2, PNPLA7, PNRC1, POF1B, POLR1D, POLR2M, POLR3D, POU2AF1, PPA1, PPARG, PPARGC1A, PPFIBP2, PPM1D, PPM1K, PPM1N, PPP1R15A, PPP1R16B, PPP1R2, PPP1R3B, PPP1R9B, PPP3CC, PQBP1, PRAM1, PRCC, PRDM5, PRDX1, PRF1, PRKACB, PRKCE, PRKCH, PRKN, PRKX, PROSER2, PRPF19, PRPF6, PRR14, PRRC1, PRRT3, PRSS57, PRTN3, PRUNE2, PSMB9, PSMD12, PSME1, PSME2, PSTPIP2, PTCRA, PTGER4, PTGIR, PTGS1, PTP4A3, PTPA, PTPDC1, PTPN12, PTPRH, PTPRK, PTPRN, PWP1, PYGL, PYHIN1, QKI, QRSL1, QTRT2, RAB13, RAB30, RAB32, RAB9A, RABL3, RAD21, RALGPS2, RANBP10, RAPGEF2, RASGRF2, RASGRP1, RASGRP4, RASL11A, RB1CC1, RBAK, RBBP9, RBM45, RBPMS2, RCAN3, RCOR1, RELN, REM2, REPS2, RETN, REXO1, REXO2, REXO5, RFX3, RFX5, RFXANK, RGL4, RGS16, RGS6, RHOH, RHPN2, RIC3, RILPL2, RIOK2, RIPOR3, RIT1, RMI1, RNASE2, RNASE3, RNASEK, RNF103, RNF103-CHMP3, RNF145, RNF182, RNF24, RNF5, RNLS, RNMT, ROR2, RORA, RPAIN, RPAP1, RPIA, RPL10A, RPL21, RPL22L1, RPL24, RPL35A, RPL38, RPL39, RPL41, RPL7, RPLP1, RPLP2, RPS18, RPS25, RRAS2, RSAD1, RSAD2, RUBCNL, RUNDC3A, RUNX1T1, RUNX3, RUVBL1, RYBP, RYR3, S100A10, S100A12, S100A4, S100A8, S100A9, S100P, S100Z, S1PR1, S1PR5, SAFB, SAMD14, SAMD3, SAMD9, SAMD9L, SAP18, SBK1, SCAMP3, SCARB1, SCARB2, SCN3A, SCYL1, SDAD1, SDC4, SDE2, SDK1, SEC14L5, SEL1L3, SELP, SEMA6A, SEMA7A, SEPTIN6, SERPINE1, SERPINF1, SERPINF2, SERPINI1, SERTAD1, SERTAD2, SERTAD3, SETBP1, SETD7, SEZ6L, SFRP2, SFT2D2, SGMS1, SH2D1A, SH2D1B, SH3BGR, SH3GL1, SH3GLB2, SH3PXD2B, SH3TC2, SHANK1, SHISAL2A, SHOC1, SIGLEC14, SIPA1L3, SIRPA, SIRPB2, SKAP1, SKIC2, SKIC3, SLAMF6, SLAMF7, SLC10A3, SLC11A1, SLC12A5, SLC16A3, SLC16A7, SLC17A9, SLC18B1, SLC1A3, SLC20A1, SLC22A1, SLC22A17, SLC24A3, SLC25A12, SLC25A51, SLC26A6, SLC2A1, SLC2A3, SLC2A4, SLC30A1, SLC31A2, SLC35B3, SLC35F2, SLC38A1, SLC38A2, SLC39A7, SLC40A1, SLC5A9, SLC66A2, SLC6A9, SLC71A1, SLC7A11, SLC8A1, SLC8A3, SLC9A1, SLC9A7, SLC9D1, SLCO4C1, SLFN5, SLPI, SLU7, SMAD3, SMARCAD1, SMARCB1, SMARCD3, SMIM1, SMIM14, SMIM24, SMOX, SMTN, SMYD2, SNAPC2, SNAPC5, SNED1, SNTA1, SNX29, SOCS2, SOCS5, SOD3, SORBS1, SORBS3, SP140, SP140L, SP6, SPAG17, SPART, SPATA6, SPHK1, SPIB, SPIN1, SPIN3, SPOCD1, SPOCK2, SPON2, SPPL3, SPRING1, SPRY1, SPTAN1, SPTBN4, SPX, SQOR, SRC, SREBF1, SRPRB, SRSF7, SSRP1, SSX2IP, ST6GALNAC3, ST8SIA1, STAB1, STAP1, STARD8, STARD9, STAT1, STAT2, STAT4, STEAP4, STIMATE-MUSTN1, STK17A, STK32B, STK40, STON2, STOX2, STRIP2, STRN4, STX18, STX1A, STX4, STX5, STXBP2, SUGT1, SUN1, SUSD1, SWAP70, SYF2, SYNPO, SYTL4, SZRD1, TAFA2, TAGAP, TAGLN, TAP1, TAP2, TARBP1, TARS1, TBC1D15, TBC1D22B, TBC1D4, TBC1D7, TBC1D9, TBPL1, TBX21, TBXA2R, TBXAS1, TC2N, TCAF2, TCEANC, TCF3, TCF4, TCF7L2, TCHH, TCOF1, TDRD9, TEC, TECPR2, TENT5B, TES, TFPT, TG, TGFB1I1, TGFBI, TGFBR3, TGIF1, THBD, THBS1, THEM5, THYN1, TIAM2, TIGD1, TIGD3, TIMP1, TIMP3, TLE1, TLE5, TLR10, TLR7, TMBIM1, TMC4, TMC5, TMCC2, TMEM102, TMEM106B, TMEM109, TMEM115, TMEM135, TMEM156, TMEM158, TMEM165, TMEM167B, TMEM204, TMEM217, TMEM229B, TMEM236, TMEM243, TMEM268, TMEM272, TMEM40, TMEM44, TMEM45A, TMEM45B, TMEM91, TMEM92, TMUB1, TMUB2, TMX3, TNFAIP1, TNFRSF10A, TNFRSF13B, TNFRSF13C, TNFRSF18, TNFRSF19, TNNT1, TNS3, TOMM70, TOPORS, TOR1AIP2, TP53I3, TP53INP2, TPD52, TPGS1, TPM2, TPPP3, TPRN, TPST2, TPX2, TRABD2A, TRAF1, TRAF4, TRAF5, TRAK1, TRANK1, TRAPPC6B, TRAT1, TREML1, TRIB2, TRIM22, TRIM32, TRIM38, TRIM40, TRIM44, TRIQK, TRMT10B, TRPC6, TRPM4, TRPV2, TSC1, TSC22D1, TSC22D2, TSC22D3, TSC22D4, TSHZ1, TSPAN16, TSPAN9, TTC12, TTC14, TTC24, TTC39C, TTC7B, TTLL7, TTN, TUBA4A, TUBB4B, TUBGCP6, TUFT1, TULP2, TXNDC15, TXNRD1, TYW3, UBA6, UBA7, UBALD1, UBALD2, UBAP1, UBE2A, UBE2E3, UBE2M, UBE2O, UBE2S, UBLCP1, UBXN10, UFC1, UFL1, UFM1, UGCG, ULK1, UNC5A, UQCR10, UQCRH, UQCRHL, URB2, USP11, USP28, UTP25, UTRN, UVRAG, VARS1, VARS2, VAV2, VCF2, VNN1, VNN2, VPREB3, VPS13C, VSIG4, VWF, WBP11, WDFY3, WDFY4, WDR11, WDR48, WFDC1, WIPF2, WNT11, WTAP, XAF1, XCL2, XPNPEP1, YES1, YIF1B, YPEL4, YPEL5, YTHDC1, YWHAE, YWHAH, YY1, ZBED11, ZBED6, ZBP1, ZBTB1, ZBTB16, ZBTB21, ZBTB24, ZBTB25, ZBTB33, ZBTB34, ZBTB38, ZBTB39, ZBTB4, ZBTB43, ZBTB5, ZC2HC1A, ZC3H12D, ZC3HAV1L, ZCCHC18, ZDHHC19, ZDHHC21, ZDHHC23, ZFAND2A, ZFAND2B, ZFAND3, ZFAND5, ZFPM1, ZFTA, ZHX2, ZKSCAN3, ZMAT1, ZNF107, ZNF12, ZNF138, ZNF146, ZNF154, ZNF165, ZNF17, ZNF175, ZNF185, ZNF235, ZNF25, ZNF260, ZNF263, ZNF264, ZNF266, ZNF275, ZNF28, ZNF285, ZNF318, ZNF385B, ZNF395, ZNF41, ZNF441, ZNF468, ZNF480, ZNF512, ZNF521, ZNF527, ZNF550, ZNF551, ZNF570, ZNF580, ZNF607, ZNF611, ZNF628, ZNF671, ZNF675, ZNF699, ZNF70, ZNF706, ZNF71, ZNF717, ZNF721, ZNF74, ZNF746, ZNF765, ZNF768, ZNF777, ZNF778, ZNF787, ZNF808, ZNF83, ZNF831, ZNF84, ZNF841, ZNF845, ZNF860, ZNF92, ZNG1A, ZNG1B, ZNRD2, ZNRF1, ZRANB2, ZXDB, ZYX

Column: mSystems.00484-19-st003.xlsx-Table_S3-Unnamed_9; mSystems.00484-19-st003.xlsx-Table_S3-Unnamed_15
Genes (384): ABCB10, ABCC4, ABCG2, ACKR2, ACO2, ACP5, ACSL6, ACTR10, ADD2, ADIPOR1, AGFG1, AGO2, AGPAT3, AHSP, AK1, AK7, AKAP8L, AKT1S1, AKT2, ALAD, ALAS2, ALDH5A1, ANK1, ANKLE1, ANP32B, ANXA7, AP2A1, AP2B1, AP2M1, AP2S1, APBB3, ARF1, ARHGEF37, ASAP2, ASCC2, ASNSD1, ATG9A, ATOSB, ATP6V1D, ATP7A, AUH, BABAM1, BAG6, BCAM, BCAS3, BCL2L13, BEST3, BLVRB, BPGM, BSG, BUB1, C1orf122, C1orf174, C21orf58, C3, CALCOCO1, CARHSP1, CARM1, CASC3, CASTOR2, CAT, CCNA2, CCNDBP1, CCRL2, CCS, CD59, CDIPT, CELF3, CEP192, CHID1, CHP1, CHPT1, CHST11, CIZ1, CLEC16A, CLIC2, CLK3, CLPB, CMAS, CMPK2, COPZ1, COX7B, COXFA4, CR1L, CRTAP, CSDE1, CTSB, CTSL, CYB5R1, CYP27A1, DAP, DCAF10, DDB1, DERL1, DHRS13, DHX29, DHX40, DMTN, DMWD, DNAJA1, DNAJA4, DNAJB2, DPCD, DPEP2, DSP, E2F4, EIF1AY, EIF2AK1, EIF4EBP2, ELL, ELOB, ELOF1, EMC3, ENDOD1, ENTPD5, EPB42, EPG5, FIS1, FKBP8, FURIN, GATA1, GBGT1, GDPD5, GGCX, GGTA1, GHITM, GLRX5, GMPR, GNA12, GOLPH3L, GPS1, GPX1, GTPBP1, GTSE1, GUK1, GYPA, H1-0, H2AC25, H2AJ, H2BC26, H4C13, HAGH, HBA2, HBG2, HBM, HBQ1, HBS1L, HCFC1, HDGF, HDLBP, HECTD4, HERC1, HIGD1A, HJURP, HLA-DRA, HMBS, HNRNPK, HUWE1, IFIT1B, IFRD2, IFT52, IFTAP, IGF2, IGF2BP2, IL40, INPP5K, ISCU, JAM3, JTB, KCNH2, KEL, KIF4A, KLC3, KLF1, KPNA6, LAMTOR5, LARP1, LEPROT, LRP10, LRRC75A, LZTFL1, MAN2A2, MAP2K2, MAP2K7, MARCHF2, MARCHF3, MARCHF6, MCOLN1, MED13L, MED25, MED28, MFHAS1, MFN2, MFSD2B, MIB1, MICAL2, MICAL3, MIMS2, MKNK2, MPP1, MRC2, MRFAP1, MTHFD1, MTURN, MXD4, MYG1, MYL4, MYL6, MYO1D, NANS, NARF, NCOA4, NDUFA2, NDUFAF3, NDUFS1, NEDD4L, NEIL2, NFE2, NFIX, NINJ2, NPL, NPRL3, NRIP3, NSD2, OAZ1, OAZ2, OTUD7B, OXSR1, PA2G4, PCTP, PHOSPHO1, PIGQ, PINK1, PIP5KL1, PNP, PNPLA2, POLD1, POLL, POLR2J, PPME1, PPOX, PRDX2, PRDX6, PRR5, PSMB6, PSMD2, PSMD4, PSME4, PTPN18, PTPRF, PTPRN, RAB6A, RAB6D, RAD23A, RBM38, RC3H2, RELN, REXO2, RFXANK, RHAG, RHCE, RILP, RMDN3, RNF10, RNF123, RNF14, RNF187, RRAGA, RUNDC3A, RUSF1, SAMD9, SAP18, SEC14L4, SECISBP2, SELENBP1, SELENOK, SERINC1, SF3B6, SHARPIN, SHISA7, SIK3, SLC1A5, SLC22A23, SLC22A4, SLC25A39, SLC36A1, SLC43A1, SLC4A1, SLC66A2, SLC6A19, SLC6A8, SLC6A9, SLC7A1, SLC7A5, SND1, SNRNP27, SOD1, SPAG5, SPTA1, SPTB, SRSF8, SSNA1, ST6GALNAC4, STEAP3, STK16, STOML2, STRADB, SUGT1, SVBP, TAL1, TALDO1, TANGO2, TBC1D17, TBC1D25, TCF3, TECTA, TENT5C, TERF2IP, TESC, TET3, TFDP2, TFE3, TFR2, TGM2, THOC7, TICRR, TIMM29, TIMP3, TK1, TLCD4, TMBIM1, TMC5, TMEM158, TMEM183A, TMEM63B, TMEM86B, TMPPE, TMSB4X, TNIP1, TNS1, TPGS2, TPM1, TRIM10, TRIM58, TRMT1L, TRPV1, TRPV2, TSG101, TSPAN32, TSPAN5, TSPO2, TTC39A, TUBG1, UBAC1, UBALD1, UBALD2, UBB, UBE2H, UBE2O, UBE3B, UBFD1, UBL5, UBL7, UBR4, UBXN10, UCP2, UFC1, UQCR11, UROD, VPS28, WASF2, WASHC2C, WBP2, WDR45, WDTC1, WNK1, XK, XPO7, YIPF2, YIPF3, ZC3HAV1, ZER1, ZKSCAN8, ZNF79
